Paper: PMC2698861 (part 2 of 2)
Source: Rummagene, which extracts columns of genes from supplementary tables. Genes are given as human symbols even where the study used another organism, and not in the table's order.

Column: 1756-9966-28-62-S6.xls-Sheet1-Supplemental_Data_Table_6_Gene_expression_changes_in_regions_of_highest_chromosomal_instability_in_intrahepatic_cholangiocarcinoma
Caption: chromosomal gains or losses in each cancer subtype (See additional files 5, additional file **6**)  Additional File 6Gene Expression Changes in Unstable Genomic Regions for Intrahepatic Cholangiocarcinoma  Click here for file
Genes (672): A2M, ABL1, ABLIM3, ACACB, ACBD3, ACVR1B, ACY1, ADAMTS9, ADCK2, ADD3, ADIPOR1, ADRB2, ADRM1, ADSS2, AGFG2, AGK, AGR2, AHCY, AHI1, AHR, AIMP2, AKAP12, ALDH1A1, AMACR, AMIGO2, AMT, ANGPT1, ANKEF1, ANXA1, ANXA6, ANXA9, AP1S1, APH1A, ARF3, ARFGEF2, ARIH2, ASB8, ASXL1, ATF3, ATF7IP, ATP1A2, ATP5F1D, ATP5F1E, ATP5MC2, ATP5MF, ATP5MJ, ATP6V0E1, ATP6V1C1, ATP6V1F, ATXN7, AVIL, AVL9, AZI2, AZIN1, BAAT, BCL2L1, BDKRB1, BDKRB2, BET1, BHLHE40, BLCAP, BLOC1S1, BPGM, BTBD2, BTG2, BZW2, C1orf54, C5, C6, C7, C8orf33, CACNA1D, CACNB3, CACYBP, CALCOCO1, CALM1, CAMSAP1, CANX, CASP6, CASP9, CBX3, CBX5, CCN2, CCT3, CCT5, CCT6A, CD34, CD36, CD93, CDC34, CDK19, CDK4, CDK5, CDS2, CENPU, CEP170B, CEP350, CEP43, CERS2, CFD, CHL1, CHMP2A, CIRBP, CITED2, CKS1B, CKS2, CLEC3B, CLIC4, CLSTN1, CNPY2, CNTNAP2, COBL, COL14A1, COL15A1, COLEC12, COLGALT2, COPS6, COPZ1, COX6A1, COXFA4, CPSF4, CRCP, CRIP2, CRNKL1, CRP, CRY1, CS, CSE1L, CSRP1, CTNNAL1, CTNNB1, CTSA, CTSK, CUX1, CXCL14, CYC1, CYCS, CYFIP2, CYRIB, DAP3, DCAF6, DCLK1, DCP1A, DDR2, DDX23, DDX24, DDX41, DDX56, DEDD, DERL1, DHX30, DLC1, DNAJC13, DOK5, DPT, DPYSL3, DROSHA, DUS4L, DUSP1, DUSP10, DYNLRB1, ECM2, EDEM2, EEF1A2, EFNA1, EFNA4, EGLN1, EGR1, EHD2, EIF1B, EIF2AK1, EIF3B, EIF3H, EIF6, ELN, EMG1, EML1, EMP1, ENG, ENPEP, ENTREP3, ENY2, EPB41L2, EPHA2, EPM2AIP1, EPRS1, ERMP1, ESR1, EXOSC4, FAF2, FAM107A, FAM13B, FAM174C, FASTK, FBLN5, FBP1, FBXL7, FBXO42, FCER1A, FH, FHIT, FHL5, FIS1, FKBP4, FLAD1, FOS, FOXN3, FOXO1, FOXO3, FYCO1, FYN, G3BP1, GAMT, GAPDH, GAS1, GEM, GID8, GJA1, GLRX2, GNG11, GNPAT, GPAA1, GPR137B, GPX4, GRINA, GSN, GUSB, H2AC18, H2AC25, H2BC21, HACD2, HARS2, HAX1, HBEGF, HBP1, HDGF, HECA, HEG1, HGF, HIVEP2, HNRNPAB, HNRNPH1, HSPA4, HSPA9, HSPB7, HSPG2, HUS1, HYAL2, IARS2, ID1, ID3, IER3IP1, IFI27, IGFBP6, IL6, IL7R, INHBC, INTS13, INTS15, INTS7, IRF2, ITGA7, ITGB5, ITPKB, ITPR1, IVNS1ABP, KCNJ8, KCTD3, KDM3B, KIAA0040, KLC1, KLF10, KLF4, KLF9, KLHL18, LAMA2, LAMA4, LAMB2, LAMTOR2, LARP1, LAT2, LDHB, LGALS8, LGTN, LHFPL6, LHX6, LIMA1, LMAN2, LMCD1, LMNA, LMOD1, LPAR6, LPGAT1, LRIG1, LRP1, LTF, LUZP1, LYST, M6PR, MAD1L1, MADCAM1, MAN1A1, MAP3K6, MARCKS, MARK3, MATN2, MCL1, MCM2, MDH2, ME2, MED13L, MED7, MELK, METTL13, METTL18, MEX3D, MFAP5, MGAT4B, MGP, MKKS, MKRN1, MLF2, MLH3, MLLT11, MLXIP, MMP19, MNX1, MOXD1, MPHOSPH8, MRGBP, MRM2, MRPL13, MRPL22, MRPL24, MRPS14, MRPS17, MRPS30, MRPS33, MRPS35, MTA1, MTHFD1, MTX1, MUC1, MUC3A, MYC, MYCT1, MYG1, MYL9, MYLK, MYOM1, MYOT, NAA16, NACA, NARS1, NBL1, NCOA6, NCOR2, NCSTN, NDRG3, NDUFA2, NDUFA9, NDUFS2, NDUFS6, NDUFS7, NDUFV2, NECAB3, NFASC, NFE2L3, NHP2, NIBAN1, NID1, NISCH, NKTR, NNT, NPDC1, NPM1, NPR2, NPY, NR4A1, NR4A3, NR5A2, NRCAM, NSUN5, NTAQ1, NTRK2, NUDT1, NUDT4, OGN, OMD, OPLAH, OPN3, ORC5, OSR2, OXTR, PAIP1, PALM, PALM2AKAP2, PARP1, PBRM1, PBX1, PCBP2, PCNA, PCOLCE, PCSK5, PDAP1, PDE4DIP, PDGFRB, PDIA4, PDK4, PDLIM3, PDPN, PDZRN3, PER3, PEX19, PFDN2, PFDN4, PGBD5, PHB2, PHF2, PIEZO2, PIGC, PIGR, PIP4K2C, PLAGL1, PLCB4, PLN, PLOD3, PMS2, PMVK, PNISR, PNRC2, POLD2, POLR2J, POLR2J2, POLR3B, POLR3C, PON2, POP7, PPIA, PPOX, PPP1R12B, PPP2R2B, PPP3CC, PRCC, PRDM2, PRDX6, PRKAG1, PRKAR2B, PROX1, PRPF6, PRUNE2, PSMA7, PSMB4, PSMC2, PSMD4, PSMG2, PSPH, PTGDS, PTGER4, PTGIS, PTGS2, PTN, PTPRB, PTPRN2, PTTG1, PUF60, QKI, RABGAP1, RABGAP1L, RACGAP1, RACK1, RAD50, RAE1, RALGDS, RALY, RAMP3, RANBP17, RASSF1, RASSF2, RBM34, RBM39, RBM5, RBM6, RBM8A, RCBTB2, RECK, RELN, REPIN1, REV3L, RFC2, RGCC, RGS14, RGS2, RNF14, RNF187, RNF19A, RNF44, RNMT, RPL17, RPL26L1, RPL37, RPL8, RPRD1A, RPS10, RPS15, RPS17, RPS21, RPS5, RPS6KA2, RSRP1, RXRA, RYBP, S100A8, SACM1L, SASH1, SCAND1, SCNN1A, SDHC, SEC23B, SEC61G, SELENBP1, SELP, SEMA3F, SEMA3G, SEMA4A, SETBP1, SETD3, SF3A2, SF3B4, SGCD, SGK1, SH3BP5, SHMT2, SIL1, SINHCAF, SKI, SKP1, SLC19A2, SLC38A1, SLC39A1, SLC39A6, SLC4A2, SLC4A7, SLC6A20, SLIT3, SMAD2, SMARCA2, SMC5, SMG7, SMYD2, SNAI1, SND1, SNRK, SNRPB2, SNRPE, SNX10, SNX27, SOX18, SPARC, SPART, SPATS2, SPEN, SPINK5, SRD5A1, SRPK2, SRSF5, SSBP1, SSPN, SSR2, ST8SIA3, STARD13, STEAP1, STK38L, STX1A, STX6, STXBP1, SVEP1, SYNCRIP, SYNE1, SYNE3, SYT11, TAF4, TAF7, TARS1, TARS2, TBCE, TBX3, TCF21, TCF4, TCP1, TEK, TENT5A, TFB2M, TGFB2, TGFB3, TGFBR2, THBD, TIMM13, TLE1, TLE4, TM7SF3, TM9SF4, TMCO1, TMED9, TMEM183A, TMOD1, TNFAIP3, TNPO3, TNS2, TPD52L2, TPI1, TPM2, TRAK1, TRIB1, TRIM24, TRPS1, TSC22D1, TSFM, TSPAN13, TSPAN9, TTI1, TXNL1, TYMS, UBAP2, UBAP2L, UBE2C, UBE2D2, UBE2M, UBE2Q1, UBE3C, UBR4, UCHL5, UFC1, UMPS, UQCC1, UQCRB, USP12, USP14, UTP25, VAMP3, VAPB, VDAC1, VIP, VIPAS39, VPS13A, VPS13D, VPS28, VPS72, VWA1, VWF, WASF2, WDR55, WDR6, WDR7, WDTC1, WIPI2, WNT5A, XKR8, YARS2, YTHDF1, ZFAND5, ZFP64, ZFR, ZNF12, ZNF124, ZNF277, ZNF281, ZNF292, ZNF467, ZNF623, ZNHIT1, ZSCAN18

Column: 1756-9966-28-62-S3.xls-Sheet1-Unnamed_5
Caption: and GBC compared with non-cancerous bile duct or gallbladder controls using the Human Genome U1**3**  Additional File 3Gene Expression Changes in Gallbladder Cancer  Click here for file
Genes (938): AATF, ABCA8, ABCB1, ABCB6, ABCC2, ABCG2, ABL1, ABT1, ACACB, ACADVL, ACBD3, ACOT2, ACOX2, ACTA2, ACTC1, ACTG2, ACTN1, ACYP2, ADAM19, ADAMTS1, ADAMTS8, ADARB1, ADD1, ADGRA2, ADH1A, ADISSP, AFP, AGO2, AGT, AHCY, AHCYL1, AHI1, AKAP12, ALDH1A2, ALDH1L1, ALDH3A2, ALG13, AMBP, AMIGO2, AMMECR1, AMT, ANGPT1, ANGPTL2, ANK2, ANKRD40, ANO3, ANP32E, ANTXR1, ANXA6, AOC3, AOX1, AP1S1, AP2B1, APBB3, APCS, APOBEC3B, APPBP2, ARHGEF17, ARHGEF26, ARIH2, ARPC1B, ATP1A2, ATP2B1, ATP2C1, ATP5PF, ATP6V0A1, ATP7B, AURKA, AURKB, AXL, B3GALT2, BAZ2B, BBOX1, BBX, BCL2L2, BDH2, BDKRB1, BDKRB2, BEND5, BID, BIRC3, BIRC5, BLTP1, BMAL2, BNC2, BOLA2, BRCA1, BRMS1, BTN3A2, BTNL8, BUB1B, BZW2, C7, CA4, CALD1, CALM1, CAMK2G, CAP2, CAPZA1, CASP3, CAT, CAV1, CAV2, CAVIN1, CAVIN2, CBX3, CBX7, CCDC181, CCKAR, CCN1, CCNA2, CCNB2, CCND2, CCNI, CCPG1, CD1D, CD36, CD38, CD55, CD81, CDC20, CDC6, CDCA4, CDCA8, CDK14, CDK16, CDK2, CDKN1C, CDO1, CDV3, CEACAM5, CEBPG, CENPI, CENPN, CENPU, CEP55, CERS6, CES1, CFD, CHD4, CHD9, CHN2, CHST4, CIRBP, CIT, CKAP2, CKS2, CLCN2, CLDN18, CLEC3B, CLIP3, CLK1, CLSTN1, CLU, CNN1, CNNM4, CNPY2, COA7, COL4A3, COL4A5, COL4A6, COL6A1, COL6A2, COLGALT1, COPZ1, COX7A1, CPQ, CPSF4, CPT1A, CRISPLD2, CRYAB, CSRP1, CSTF2, CTIF, CTSF, CTSO, CUL5, CXCL5, CYB561, CYB5A, CYP24A1, CYP2C19, CYP2C9, CYP4F11, CYP4F2, CZIB, DACH1, DAPK3, DAXX, DCAF7, DCAF8, DCHS1, DDHD2, DDR2, DDX17, DDX21, DDX24, DDX5, DENND2B, DEPTOR, DES, DESI2, DHFR, DIRAS2, DKC1, DLK1, DMD, DMPK, DMXL1, DNAJB4, DNAJB5, DNAJC2, DNAJC9, DNM1, DOK5, DPYD, DPYS, DPYSL2, DPYSL3, DST, DSTN, DTL, DUOX2, DUSP8, DYNC1H1, DYNC2H1, DYNLT3, ECM1, ECT2, EDEM2, EEF1A1, EFHC2, EFNA4, EHBP1L1, EID1, EIF1, EIF2AK1, EIF3B, EIF3M, EIF5A, EIF6, ELF4, ELL3, EMG1, EMILIN1, EML1, EML2, EMX2, ENAH, ENC1, EOGT, EPAS1, EPB41L2, EPM2A, EPRS1, EPS15, ETV1, EXOSC4, EXOSC5, EZH1, FABP4, FAM13B, FAM163A, FANCG, FAXDC2, FBL, FBLN1, FBLN5, FBXL5, FBXO46, FBXO5, FCHSD2, FEN1, FERMT1, FERMT2, FGF7, FGFR1, FHL1, FHOD3, FIG4, FLNA, FLNC, FNBP1, FOLH1, FOXF1, FOXM1, FRZB, FTSJ1, FUT8, FXYD1, FXYD6, FYCO1, GABARAP, GADD45B, GBA3, GC, GGCX, GGH, GID8, GINS2, GLS, GMFB, GMNN, GMPS, GNAZ, GOLGA8A, GOLT1B, GPM6A, GPRASP1, GPRC5A, GRB10, GREM2, GSN, GSPT1, GTSE1, H1-2, H2AC18, H2AC25, H2AX, H2BC12, H2BC12L, H2BC21, H2BC5, H2BC9, H3-3B, HDAC4, HDGF, HHLA2, HLF, HMGA1, HMGB3, HNMT, HNRNPDL, HNRNPH1, HNRNPH3, HNRNPUL1, HOOK2, HOXB7, HOXC10, HOXC6, HPRT1, HPS1, HSD17B4, HSD17B6, HSPB6, HSPB7, HSPB8, HTRA1, HYAL2, IGFALS, IGFBP3, IGFBP7, IKBKB, IL11RA, IL1R2, ILK, INHBC, IRS1, ITCH, ITGA7, ITPR1, ITSN1, ITSN2, IVD, JAM2, JAM3, JPT2, KANK2, KCMF1, KCNH2, KCNJ15, KCNJ16, KCNJ8, KCNMA1, KCNMB1, KCNN4, KDELR3, KIF11, KIF22, KIF23, KIFC1, KLC1, KLF9, KLHL2, KLHL3, KLK11, KPNA2, KRR1, KRT17, KRT6B, LAMA3, LAMB2, LAMB3, LAMC2, LARP4, LARP4B, LARP7, LDB1, LDOC1, LGALS2, LIMS2, LIPG, LMBRD1, LMNB1, LMO3, LMO4, LMOD1, LPIN1, LPP, LRIF1, LRRC17, LRRC19, LRRC59, LSM5, LTBP1, M6PR, MACF1, MAD2L1, MAF, MAGI2, MAN1A1, MAN2C1, MAP1B, MAP7D1, MAPK10, MAPRE2, MARCHF3, MBP, MCAM, MCM2, MCM4, MCM5, MCM6, ME3, MECOM, MEF2C, MEIS1, MELK, MEST, MFAP4, MGST2, MIS18A, MKI67, MLLT11, MLXIPL, MMP7, MOAP1, MPDZ, MPP1, MPRIP, MRM2, MRPL11, MRPL12, MRPL2, MRPL58, MRPS14, MRPS17, MSRB2, MTDH, MTFR1, MTMR12, MTMR3, MTPAP, MTR, MUC2, MXI1, MXRA7, MYBPC1, MYH10, MYH11, MYH14, MYL6, MYL9, MYLK, MYO10, MYOM1, NAA15, NAA16, NAB1, NAP1L2, NBN, NCAPG2, NCOA3, NDC80, NDN, NEB, NEK1, NEK2, NEK9, NFE2L3, NFIC, NFKBIE, NIBAN1, NID1, NIP7, NIPBL, NISCH, NKRF, NKTR, NME1, NME2, NME3, NOL3, NOP16, NOVA1, NPM1, NR0B2, NR1I2, NR2F1, NR3C2, NRCAM, NRP2, NSMCE4A, NT5E, NUDT1, NUDT4, NUSAP1, NUTF2, NXF1, NXF3, NXT2, OGA, OGN, OLFML3, OSBPL10, OSBPL1A, OSTM1, P3H4, PA2G4, PABPC1, PABPC3, PAFAH1B1, PAH, PAK1IP1, PAK2, PAK4, PALM2AKAP2, PAPPA2, PARM1, PARP1, PARP8, PARVA, PAXBP1, PBX1, PBX3, PCGF3, PCLAF, PCTP, PDE8B, PDGFD, PDLIM2, PDLIM3, PDLIM7, PDS5B, PDZRN3, PDZRN4, PEA15, PEG3, PELI2, PER3, PEX3, PGRMC2, PHB2, PICALM, PIGB, PIK3C2G, PIK3C3, PIK3R1, PIKFYVE, PILRB, PINK1, PIP5K1C, PJA2, PKD1, PKD2, PKIG, PLA2G10, PLA2G6, PLAC8, PLCG2, PLD1, PLN, PLPP1, PLPP3, PLXNB1, PMM2, PMP22, PNISR, PNMA1, POLA2, POLD3, POLQ, POLR1C, POMT1, POP7, POPDC2, PPARG, PPAT, PPIH, PPP1CA, PPP1CB, PPP1R12A, PPP1R12B, PPP1R13L, PPP2R5B, PPP3CB, PPP4C, PRC1, PRKAG2, PRKAR2B, PRKD1, PRKDC, PRMT2, PRNP, PRODH, PRRG1, PRSS21, PRSS23, PRUNE2, PTCD1, PTCH1, PTDSS1, PTGDS, PTGER3, PTGIS, PTHLH, PTMA, PTN, PTPN13, PTRH2, PTTG1, PURA, PUS3, PYCARD, PYCR1, QSOX1, QTMAN, QTRT2, RAB11FIP2, RAB15, RAB27A, RAB2A, RAB3B, RAC1, RACGAP1, RAD1, RAD51AP1, RAE1, RAI2, RALA, RALBP1, RALGAPA1, RANBP1, RAPGEF2, RARRES1, RASAL1, RASL12, RBM15, RBM25, RBM5, RBM6, RBMS3, RBMX2, RBP1, RCAN2, RCBTB2, RCC1, RDH11, REC8, REEP1, RELB, RERE, REV1, RFC3, RFC4, RFWD3, RGS2, RHOB, RNF130, RNF146, RNF19B, RPL10, RPL18, RPL27, RPL28, RPL35, RPL8, RPLP0, RPP21, RPS10, RPS17, RPS19, RPS2, RPS21, RPS5, RPS6KA2, RRM2, RRS1, RSRP1, RTN1, RTN2, RTN4, RUNX1T1, RUVBL1, RWDD1, S100A11, SAC3D1, SAMD4A, SARAF, SATB1, SCARA3, SCRG1, SDC3, SEC63, SECISBP2, SEPTIN6, SEPTIN7, SERBP1, SERP1, SERPINA1, SERPINA5, SERPINA6, SERPINB5, SETBP1, SF1, SFI1, SFMBT1, SFRP5, SFXN3, SH3BGR, SH3BP5, SH3GLB2, SHCBP1, SHMT2, SKAP2, SKP1, SKP2, SLC10A2, SLC13A1, SLC14A1, SLC15A1, SLC16A5, SLC17A4, SLC19A1, SLC22A3, SLC24A3, SLC25A28, SLC25A4, SLC26A3, SLC28A2, SLC35A2, SLC35E2B, SLC39A4, SLC52A2, SLC6A14, SMARCA2, SMTN, SNN, SNRPA1, SNRPB, SNRPD2, SNRPN, SNU13, SNX1, SOD1, SON, SORBS1, SOX17, SPAG1, SPART, SPEG, SPINK4, SPON1, SPRR3, SPTAN1, SPTLC2, SQOR, SRD5A1, SRF, SRP72, SRPRB, SRPX, SRSF3, SRSF5, SSBP2, SSRP1, ST6GAL1, ST6GALNAC5, STAC, STAG2, STARD13, STEAP3, STIM1, STK38, STON1, STX12, STX7, SUGP2, SUV39H1, SUZ12, SVIL, SYNE1, SYNGR2, SYNM, TACC3, TAGLN, TAGLN2, TAP1, TARDBP, TBC1D1, TBC1D4, TCEAL1, TCEAL2, TCEAL4, TCF20, TCN2, TDRD7, TEAD4, TECPR2, TERF2IP, TEX2, TFDP2, TGFB1I1, TK1, TLE4, TLE5, TLN1, TM4SF1, TM7SF2, TMF1, TMPO, TMSB10, TMX4, TNFAIP1, TNFRSF21, TNFSF15, TNS1, TNS2, TOMM34, TOMM40, TOP2A, TOPBP1, TPI1, TPM1, TPM2, TPSAB1, TPSB2, TPX2, TRIAP1, TRIB3, TRIM24, TRIM28, TRIM31, TRIM9, TRIO, TRPC1, TRPS1, TRRAP, TSC1, TSC2, TSPYL2, TSPYL4, TSTD2, TTF2, TTI1, TTI2, TTLL7, TTN, TTR, TYMS, UBA7, UBD, UBE2C, UBE2D1, UBE2G2, UBE2S, UGT2A3, UGT2B15, UGT2B28, UNC5B, USP1, USP14, USP15, USP16, USP20, USP34, USP39, UTP14A, UTP20, VAMP1, VAMP2, VCL, VIPR1, VPS13A, VPS13B, VPS13C, VPS13D, VTN, WASF3, WASHC4, WDFY3, WDR1, WDR3, WDR43, WDR44, WDR6, WDR7, WFDC1, WFS1, WLS, WNT4, WSB1, XIAP, XKR8, XPO6, XPOT, YARS2, YIPF6, YPEL5, YTHDC2, YTHDF1, ZBTB35, ZBTB40, ZCCHC2, ZCCHC24, ZDHHC17, ZEB1, ZFHX3, ZMIZ1, ZNF146, ZNF281, ZNF423, ZNF580, ZNF804A, ZSCAN31, ZSWIM8, ZWILCH, ZWINT

Column: 1756-9966-28-62-S1.xls-Sheet1-Unnamed_5
Caption: and GBC compared with non-cancerous bile duct or gallbladder controls using the Human Genome U**1**  Additional File 1Gene Expression Changes in Extrahepatic Cholangiocarcinoma  Click here for file
Genes (436): AATF, ACACB, ACBD3, ACE2, ACTG1, ACTG2, ACTR3, ADAMTS1, ADAMTS9, ADCY3, ADGRL3, ADRB2, ADSL, AGFG1, AIMP2, AKR1B10, ALDH1A2, ANK2, AP3S2, APOC1, APOH, APOL2, APPBP2, AREG, ARPC1B, ASPA, ASRGL1, ATIC, ATL2, ATP2A2, BBLN, BCL2L2, BDKRB2, BID, BMERB1, BNC2, BOLA2, BZW2, CACNA1D, CACYBP, CAPN6, CARTPT, CASKIN2, CASP8, CAVIN2, CBFA2T3, CBX3, CBX5, CCL18, CCNB2, CCND1, CCNL1, CD34, CD36, CD44, CD93, CDC27, CDC42BPB, CDCA4, CDKN1C, CEBPD, CEP350, CEP43, CES1, CFD, CHRDL1, CIRBP, CITED2, CKAP2, CKS2, CLCF1, CLEC3B, CLSTN1, CLU, CNN1, CNPY3, COASY, COL10A1, COL13A1, COL21A1, COL4A5, COL4A6, CPE, CREM, CRISP3, CSDE1, CSNK1D, CTSB, CTSF, CYRIB, DAAM2, DACH1, DARS1, DCAF7, DCLK1, DDX17, DDX18, DDX49, DDX5, DES, DESI2, DHFR, DKC1, DLC1, DNAJB4, DNAJC9, DNPEP, DOK5, DPT, DTL, DUSP1, DUSP4, ECT2, EDEM2, EEF1A1, EFCAB14, EGR3, EHD2, EIF1, EIF2AK1, EIF4EBP1, ELN, EMCN, EMG1, EML1, EMP1, ENAH, ENTPD3, EPRS1, EREG, ETF1, EXOSC5, F3, FABP4, FAM107A, FANCF, FBLN1, FCGBP, FEN1, FERMT2, FGFR1, FHIT, FHL1, FHL5, FOLR1, FOSB, FOSL2, FOXF1, FRMD4B, FXR1, FXYD1, FZD7, G3BP1, GABARAPL1, GARRE1, GATA2, GEMIN6, GFOD1, GM2A, GMPS, GNA11, GOLGB1, GPM6B, GSTM5, GSTO1, GTF3A, H1-2, H2AC18, H2BC12, H2BC12L, H2BC5, H4C3, HAUS3, HBEGF, HIVEP2, HNRNPH1, HNRNPR, HSPB6, HSPD1, IDH2, IER2, IFI30, IL6, IMP4, INHBC, ISL1, ITGA7, ITPKB, JAM2, JUNB, JUND, KARS1, KIT, KLF4, KLF9, KLHL24, KNG1, LDLR, LMNB1, LMOD1, LRP1, LRRC8D, LTBP3, LTBP4, MAFF, MAN1A1, MARCHF3, MARCKS, MARK3, MAT2A, MATN2, MCL1, MCM5, MCM6, MCUR1, MEIS1, MEMO1, MEOX1, MFAP4, MMP1, MMP11, MMP12, MMP19, MMRN1, MOB1A, MRPL17, MRPL58, MRTO4, MTHFD1, MTIF2, MTUS1, MUC5B, MUC6, MYCT1, MYOM1, N4BP1, NAA15, NAP1L2, NBN, NCOR2, NDEL1, NDRG2, NDUFA3, NEB, NEDD9, NFAT5, NFE2L3, NFIB, NFIC, NOSIP, NOVA1, NPDC1, NPR2, NPY, NR3C2, NR4A1, NR4A2, NR4A3, NRCAM, NRN1, NSL1, NSUN5, NUDT1, NUP62, NUP88, NUSAP1, NUTF2, OGN, OLA1, OMD, OPHN1, ORM1, OSBPL3, PAH, PALM, PARM1, PARP1, PCLAF, PDE2A, PDGFRL, PDK4, PER1, PER2, PER3, PFDN6, PGRMC2, PIGR, PKD1, PLA2G7, PLD1, PLP1, PLPPR4, PNKP, POFUT2, POLR2I, PPAT, PPIA, PPP1R10, PPP1R12B, PPP1R15A, PPP4C, PRKAR2B, PSMB3, PSMD14, PTGER2, PTTG1, PUS3, PYCARD, RACGAP1, RAD23A, RAE1, RALA, RALGAPA1, RALGDS, RALY, RASSF1, RBCK1, RBM34, RBM39, RBM5, RCAN1, RCC1, REEP1, REV3L, RGS2, RHOB, RMI1, RNF44, RPL12, RPL35, RPS19, RPS6KA2, RRM2, RSRC1, RUVBL2, RYBP, SAC3D1, SAMD4A, SASH1, SCARA3, SCD5, SCUBE2, SELP, SERBP1, SETBP1, SETD2, SF1, SF3A2, SFRP1, SFXN1, SGK1, SHMT2, SLC19A2, SLC38A2, SLC4A4, SLCO2A1, SLIT3, SMARCA2, SMARCAL1, SMC3, SNAI1, SNCA, SNRK, SNRPD2, SNRPN, SNX10, SOX17, SOX18, SP110, SPART, SRSF5, STARD13, STAT1, STIP1, STX1A, SVEP1, SYNE3, SYT11, TACC3, TAP1, TBX3, TCF21, TCF7L2, TCN1, TENT5A, TFF2, THBD, TIPARP, TLE2, TLE4, TMPO, TMSB10, TNS2, TNXB, TOB2, TOMM40, TOP1, TOP2A, TPP2, TRAK1, TRIB3, TSC22D3, TSPAN7, TSPAN9, TSPYL2, TTC3, TTF1, TYMS, UBE2G2, UGT2B15, UNC13B, USP1, USP10, USP33, USP36, UTP25, VEGFD, VEZF1, VIP, VPS13D, VPS33B, WDR12, WDR3, WDR7, WFDC1, WIPI2, YARS2, YY1, ZFHX4, ZFP36, ZFP36L2, ZMYND11, ZNF106, ZNF195, ZNF423, ZWINT

Column: 1756-9966-28-62-S5.xls-Sheet1-Supplemental_Data_Table_5_Gene_expression_changes_in_regions_of_highest_chromosomal_instability_in_extrahepatic_cholangiocarcinoma
Caption: patients had either chromosomal gains or losses in each cancer subtype (See additional files **5**)  Additional File 5Gene Expression Changes in Unstable Genomic Regions for Extrahepatic Cholangiocarcinoma  Click here for file
Genes (30): ADAMTS9, BNC2, BZW2, CACNA1D, CEP43, CLEC3B, CLU, DOK5, DUSP4, EGR3, FAM107A, FHIT, MTUS1, MYCT1, NFIB, PDGFRL, RAE1, RASSF1, RBM5, RPS6KA2, SCARA3, SETBP1, SETD2, SMARCA2, SNAI1, SNRK, SOX18, TRAK1, VIP, WDR7
